Paper: PMC12887933
Gene lists read by software from the paper's tables and supplementary files (Rummagene). Names were converted to human gene symbols, whatever the organism studied; row order is not kept.

Column: an5c04657_si_001.pdf-0-Substrate
Genes (14): PSMD1 RPS13 RPS15 RPS16 RPS17 RPS18 RPS19 RPS20 RPS21 RPS23 RPS24 RPS25 RPS26 RPS5
